Paper: PMC13524469
Gene lists read by software from the paper's tables and supplementary files (Rummagene). Names were converted to human gene symbols, whatever the organism studied; row order is not kept.

Column: mmc2.xlsx-in-nearestFeature
Genes (41): CORO2B TIAM1 TMEM86B CDH4 ANKS1B DPPA5 OR2T29 ENPP6 JADE2 CDK17 AFF2 CYFIP1 GTF3C6 RPS9 GABRB3 MAGEE2 PRDM2 HEATR9 RAPSN SNTG1 SMYD2 CPXCR1 NCOA4 PDZD9 SOX14 TAB3 SALL3 TMEM176B SLC17A6 SUCO SKI EGFR B3GAT1 HSD17B4 WDR26 OR56A4 PRAMEF27 KCNAB2 NEDD4L IMMP1L C7orf25
